Paper: PMC6283046
Source: Rummagene, which extracts columns of genes from supplementary tables. Genes are given as human symbols even where the study used another organism, and not in the table's order.

Column: STEM-36-1663-s009.xlsx-Sheet1-Unnamed_1; STEM-36-1663-s009.xlsx-Sheet1-Unnamed_2
Caption: exons that contained either CCNG or GGNG motifs is provided in Supporting Information File **S7**  Supporting Information Supporting File S7  Click here for additional data file
Genes (18): ABCC5, ASB1, CRAMP1, DLG1, DMTF1, DPCD, EML2, GTPBP8, NPIPB5, SCN3A, SETD5, SRSF10, TEC, TEDC1, WDR73, YBX1, YIPF1, ZNF821

Column: STEM-36-1663-s008.xlsx-WT_vs_P95H-P95R-Unnamed_1
Caption: splicing change of >10% for at least one of the mutations (Supporting Information File **S6**)  Supporting Information Supporting File S6  Click here for additional data file
Genes (108): AARSD1, ABCC5, ABCD4, ANKLE2, ANXA2, ASB1, ATP10D, BAG6, CALR, CC2D1B, CCDC66, CCDC91, CD44, CEP83, CHD4, CIRBP, CNOT2, CRAMP1, DCAF11, DCAF13, DCAF8, DEDD2, DEPDC5, DERL2, DLG1, DMTF1, DNAJB6, DPCD, EEF1A1, ELL2, ELOF1, EML2, FANCA, FPGS, GGA3, GIPC1, GK5, GON4L, GTF3C1, GTPBP8, HACL1, HERPUD1, HM13, INPPL1, KANK2, KDM2B, KLC1, KLHDC4, LIMD2, LST1, MAN2C1, MICALL2, MRNIP, MRPL38, MZT2B, NCOA1, NEK3, NEMF, NPIPB4, NPIPB5, OPTN, PABPC1, PHYKPL, PIK3C3, PLD3, POLD1, PPIL3, PPP4R1, PSIP1, QARS1, RABGGTB, RABL6, RAP1GAP, RASGRP2, RBBP7, RFC5, RNASEH2B, RNF31, RPS3, SAMD4B, SAXO6, SCAMP3, SCN3A, SETD5, SETDB1, SHPRH, SIGIRR, SIGLEC10, SLC35D4, SPNS1, SRSF10, SRSF7, SUGP1, TARBP2, TBCK, TEDC1, TMEM218, TMEM68, TNPO2, TOP1MT, TRA2A, UBA7, USP19, WDR73, YBX1, YBX3, YIPF1, ZNF821

Column: STEM-36-1663-s008.xlsx-WT_vs_P95H-P95R-Unnamed_2
Caption: splicing change of >10% for at least one of the mutations (Supporting Information File **S6**)  Supporting Information Supporting File S6  Click here for additional data file
Genes (107): AARSD1, ABCC5, ABCD4, ANKLE2, ANXA2, ASB1, ATP10D, BAG6, CALR, CC2D1B, CCDC66, CCDC91, CD44, CEP83, CHD4, CIRBP, CNOT2, CRAMP1, DCAF11, DCAF13, DCAF8, DEDD2, DEPDC5, DERL2, DLG1, DMTF1, DNAJB6, DPCD, EEF1A1, ELL2, ELOF1, EML2, FANCA, FPGS, GGA3, GIPC1, GK5, GON4L, GTF3C1, GTPBP8, HACL1, HERPUD1, HM13, INPPL1, KANK2, KDM2B, KLC1, KLHDC4, LIMD2, LST1, MAN2C1, MICALL2, MRNIP, MRPL38, MZT2B, NCOA1, NEK3, NEMF, NPIPB4, NPIPB5, OPTN, PABPC1, PHYKPL, PIK3C3, PLD3, POLD1, PPIL3, PPP4R1, PSIP1, RABGGTB, RABL6, RAP1GAP, RASGRP2, RBBP7, RFC5, RNASEH2B, RNF31, RPS3, SAMD4B, SAXO6, SCAMP3, SCN3A, SETD5, SETDB1, SHPRH, SIGIRR, SIGLEC10, SLC35D4, SPNS1, SRSF10, SRSF7, SUGP1, TARBP2, TBCK, TEDC1, TMEM218, TMEM68, TNPO2, TOP1MT, TRA2A, UBA7, USP19, WDR73, YBX1, YBX3, YIPF1, ZNF821

Column: STEM-36-1663-s008.xlsx-GFP_vs_P95H-P95R-Unnamed_1
Caption: splicing change of >10% for at least one of the mutations (Supporting Information File **S6**)  Supporting Information Supporting File S6  Click here for additional data file
Genes (96): AARSD1, ABCB9, ABCC5, ABCD4, ANKLE2, ANXA2, ARFGAP2, ASB1, ATP10D, BAG6, CALR, CCDC14, CCDC91, CD44, CHD4, CIRBP, CLEC16A, CLN3, CNOT2, COPS3, CORO7, CRAMP1, CYBC1, DCAF11, DCUN1D2, DEPDC5, DERL2, DLG1, DMTF1, EML2, FANCA, FERMT3, GGA3, GK5, GTPBP1, HERC1, HM13, HPGD, HSPD1, KANK2, KDM2B, KLC1, KLHDC4, LST1, MECOM, MEIS2, MRNIP, MTIF2, MTIF3, MZT2B, NCOR2, NPIPB5, OPTN, PABPC1, PHYKPL, PIK3C3, PLD3, PLEKHA4, POLD1, PPIL3, PSTPIP1, PTPRD, QARS1, RABGGTB, RASGRP2, RBBP7, RBMX, RNASEH2B, RNF31, RPS3, SAMD4B, SAXO6, SETD5, SF3B2, SIGIRR, SIGLEC10, SPNS1, SREBF1, SRRM2, SRSF10, SRSF7, TARBP2, TBCK, TBL2, TEDC1, TMEM120B, TMEM50B, TOP1MT, TRA2A, UBA7, USP19, USP21, WDR73, YIPF1, ZNF692, ZNF821

Column: STEM-36-1663-s008.xlsx-GFP_vs_P95H-P95R-Unnamed_2
Caption: splicing change of >10% for at least one of the mutations (Supporting Information File **S6**)  Supporting Information Supporting File S6  Click here for additional data file
Genes (95): AARSD1, ABCB9, ABCC5, ABCD4, ANKLE2, ANXA2, ARFGAP2, ASB1, ATP10D, BAG6, CALR, CCDC14, CCDC91, CD44, CHD4, CIRBP, CLEC16A, CLN3, CNOT2, COPS3, CORO7, CRAMP1, CYBC1, DCAF11, DCUN1D2, DEPDC5, DERL2, DLG1, DMTF1, EML2, FANCA, FERMT3, GGA3, GK5, GTPBP1, HERC1, HM13, HPGD, HSPD1, KANK2, KDM2B, KLC1, KLHDC4, LST1, MECOM, MEIS2, MRNIP, MTIF2, MTIF3, MZT2B, NCOR2, NPIPB5, OPTN, PABPC1, PHYKPL, PIK3C3, PLD3, PLEKHA4, POLD1, PPIL3, PSTPIP1, PTPRD, RABGGTB, RASGRP2, RBBP7, RBMX, RNASEH2B, RNF31, RPS3, SAMD4B, SAXO6, SETD5, SF3B2, SIGIRR, SIGLEC10, SPNS1, SREBF1, SRRM2, SRSF10, SRSF7, TARBP2, TBCK, TBL2, TEDC1, TMEM120B, TMEM50B, TOP1MT, TRA2A, UBA7, USP19, USP21, WDR73, YIPF1, ZNF692, ZNF821

Column: STEM-36-1663-s008.xlsx-Overlap-Lists_of_overlapping_target_genes_that_are_affected_in_response_to_both_SRSF2-P95H_and_SRSF2-P95R_mutations_relative_to_SRSF2-WT
Caption: splicing change of >10% for at least one of the mutations (Supporting Information File **S6**)  Supporting Information Supporting File S6  Click here for additional data file
Genes (64): AARSD1, ABCC5, ABCD4, ANKLE2, ANXA2, ASB1, ATP10D, BAG6, CALR, CCDC91, CD44, CHD4, CIRBP, CNOT2, CRAMP1, DCAF11, DEPDC5, DERL2, DLG1, DMTF1, EML2, FANCA, GGA3, GK5, HM13, KANK2, KDM2B, KLC1, KLHDC4, LST1, MRNIP, MZT2B, NPIPB5, OPTN, PABPC1, PHYKPL, PIK3C3, PLD3, POLD1, PPIL3, RABGGTB, RASGRP2, RBBP7, RNASEH2B, RNF31, RPS3, SAMD4B, SAXO6, SETD5, SIGIRR, SIGLEC10, SPNS1, SRSF10, SRSF7, TARBP2, TBCK, TEDC1, TOP1MT, TRA2A, UBA7, USP19, WDR73, YIPF1, ZNF821
